Source: Rummagene, which extracts columns of genes from supplementary tables. Genes are given as human symbols even where the study used another organism, and not in the table's order.

Genes (8): ADGRF5, ADGRG1, CXCR4, F2R, GPR137, LGR6, LPAR3, PTH2R
Column: v1.xml-Table_3-Target

Paper: PMC13570424
